Paper: PMC4710658 (part 7 of 7)
Source: Rummagene, which extracts columns of genes from supplementary tables. Genes are given as human symbols even where the study used another organism, and not in the table's order.

Column: 204_2015_1658_MOESM2_ESM.xlsx-Suppl_Table_2_-_Sheet_9-Unnamed_24
Caption: Supplementary material 2 (XLSX 6239 kb)
Genes (28): NRTN, AGTR1, AQP1, EDNRB, FABP7, NR4A2, MMP9, EGR3, PCSK9, LGI1, TRIL, SEMA3A, KCNJ3, NDP, RAPGEF5, CDKN2C, SSTR2, ADRA2A, SULF1, LSAMP, AMOT, GRIK3, FGF14, ITGA9, ALDH1A3, GAP43, NTRK2, ECSCR

Column: 204_2015_1658_MOESM2_ESM.xlsx-Suppl_Table_2_-_Sheet_9-Unnamed_25
Caption: Supplementary material 2 (XLSX 6239 kb)
Genes (27): RAB27B, SULF1, CCN4, NRTN, LPL, CSPG5, AGTR1, KCNJ3, SCG2, PCSK9, CXCR4, TGFBR3, HAS2, RAPGEF5, PLP1, ST8SIA4, PTPRO, PDE7B, ASIC1, GABRR1, NTRK2, GAS1, RIMS1, BOC, MEOX1, EDNRB, NR4A2

Column: 204_2015_1658_MOESM2_ESM.xlsx-Suppl_Table_2_-_Sheet_9-Unnamed_26
Caption: Supplementary material 2 (XLSX 6239 kb)
Genes (30): RAPGEF5, GAP43, KCNK2, FGF10, GAS1, CXCL14, AQP1, SEMA6D, GPM6B, PLK4, HOPX, THBD, UNC5D, HOXA2, MAP2K6, S1PR5, PDE7B, CDKN2C, LDB2, SFRP2, TGFBR3, SCN4B, CXCR4, AMOT, AGTR1, CNTN3, CSPG5, RGCC, PTPRO, WIF1

Column: 204_2015_1658_MOESM2_ESM.xlsx-Suppl_Table_2_-_Sheet_9-Unnamed_27
Caption: Supplementary material 2 (XLSX 6239 kb)
Genes (27): NTRK2, NRTN, MAP2K6, PTPRO, TGFBR3, CXCR4, CTDSP1, FGF10, NRXN3, EDNRB, SIX2, FABP7, CSPG5, KCNN2, PDE7B, WIF1, MMP9, SCN4B, GAP43, CHRDL1, PLK4, ST8SIA4, SEMA3A, SULF1, ITGA9, SYT4, NR4A2

Column: 204_2015_1658_MOESM2_ESM.xlsx-Suppl_Table_2_-_Sheet_9-Unnamed_28
Caption: Supplementary material 2 (XLSX 6239 kb)
Genes (28): CORIN, FABP7, CXCL14, SFRP2, TENM1, UNC5D, PCDH20, RGCC, HOPX, TGFBR3, PLP1, NLGN1, AGTR1, SEMA3A, PLK4, GAS1, CSPG5, AQP1, HOXA2, NPTX2, CHRM3, MCM7, RAPGEF5, ADRA2A, CCN4, NR4A2, PCSK9, SCG2

Column: 204_2015_1658_MOESM2_ESM.xlsx-Suppl_Table_2_-_Sheet_9-Unnamed_29
Caption: Supplementary material 2 (XLSX 6239 kb)
Genes (25): SOX1, CDKN2C, GAP43, MPPED2, RAPGEF5, SULF1, LGI1, ALDH7A1, KLF2, PTPRO, GRIK3, RGCC, AMOT, CXCR4, S1PR5, WIF1, PLP1, FGF14, NCAM2, NDP, AGTR1, BOC, NRXN3, FABP7, PLK4

Column: 204_2015_1658_MOESM2_ESM.xlsx-Suppl_Table_2_-_Sheet_9-Unnamed_30
Caption: Supplementary material 2 (XLSX 6239 kb)
Genes (25): NLGN1, MPPED2, SSTR2, NRTN, EGR3, NR4A2, ADRA2A, FGF10, MGP, EDNRB, SOSTDC1, AGTR1, HEY2, SEMA6D, ST8SIA4, RGCC, GPM6B, WIF1, TENM1, LDB2, TGFBR3, FABP7, NTRK2, KCNK2, SEMA3A

Column: 204_2015_1658_MOESM2_ESM.xlsx-Suppl_Table_2_-_Sheet_9-Unnamed_31
Caption: Supplementary material 2 (XLSX 6239 kb)
Genes (23): RIMS1, CHRDL1, NRTN, LGI1, MPPED2, MEOX1, PLK4, HOXA2, SULF1, NRXN3, GAS1, CSPG5, CORIN, SIX2, HEY2, TGFBR3, RAPGEF5, ITGA9, UNC5D, SFRP2, KCNS3, KCNJ3, AGTR1

Column: 204_2015_1658_MOESM2_ESM.xlsx-Suppl_Table_2_-_Sheet_9-Unnamed_32
Caption: Supplementary material 2 (XLSX 6239 kb)
Genes (22): TMEM18, MAP2K6, SULF1, MEOX1, PCSK9, CHRM3, NTRK2, HOXA2, CXCR4, ADGRG2, WIF1, PTPRO, PLK4, FNDC1, RIPOR2, NLGN1, MPPED2, FABP7, HAS2, SOX1, E2F8, GAP43

Column: 204_2015_1658_MOESM2_ESM.xlsx-Suppl_Table_2_-_Sheet_9-Unnamed_33
Caption: Supplementary material 2 (XLSX 6239 kb)
Genes (22): SEMA3A, NDP, ECSCR, TENM1, FABP7, PCSK9, ADGRF5, MEOX1, SSTR2, TGFBR3, NR4A2, HOXA2, MMP13, PDE7B, BOC, GPM6B, LDB2, RGCC, CDH8, SFRP2, NTRK2, PTGS1

Column: 204_2015_1658_MOESM2_ESM.xlsx-Suppl_Table_2_-_Sheet_9-Unnamed_34
Caption: Supplementary material 2 (XLSX 6239 kb)
Genes (22): CSPG5, CXCR4, PLK4, NRTN, NDP, SOSTDC1, PTGS1, COL8A2, BOC, SSTR2, KLF2, TRIL, NRXN3, HEY2, RAPGEF5, EGR3, MAP2K6, ST8SIA4, SIX2, SEMA6D, RAB27B, AMOT

Column: 204_2015_1658_MOESM2_ESM.xlsx-Suppl_Table_2_-_Sheet_9-Unnamed_35
Caption: Supplementary material 2 (XLSX 6239 kb)
Genes (21): KCNN2, ASIC1, LGR5, NTS, NLGN1, PCSK9, SULF1, FGF10, AQP1, UNC5D, CHRDL1, ITGA9, SFRP2, WIF1, TRIL, TENM1, NINJ2, FABP7, CXCR4, CTDSP1, EGR3

Column: 204_2015_1658_MOESM2_ESM.xlsx-Suppl_Table_2_-_Sheet_9-Unnamed_36
Caption: Supplementary material 2 (XLSX 6239 kb)
Genes (20): CXCL14, GPR37, SOSTDC1, MMP13, TGFBR3, NINJ2, CORIN, NRXN3, SCN4B, AGTR1, HEY2, LGI1, RIPOR2, PTGS1, ECSCR, FGF10, S1PR5, PTPRO, ASIC1, TMEM107

Column: 204_2015_1658_MOESM2_ESM.xlsx-Suppl_Table_2_-_Sheet_9-Unnamed_37
Caption: Supplementary material 2 (XLSX 6239 kb)
Genes (21): NLGN1, ST8SIA4, NDP, BOC, HEY2, MPPED2, SGCD, HAS2, GABRR1, AGTR1, PLP1, E2F8, GRIK3, DCN, FGF14, PLK4, AMOT, RGCC, CHRM3, SSTR2, TRIL

Column: 204_2015_1658_MOESM2_ESM.xlsx-Suppl_Table_2_-_Sheet_9-Unnamed_38
Caption: Supplementary material 2 (XLSX 6239 kb)
Genes (18): PPP1R9A, EGR3, PTPRO, SEMA6D, SEMA3A, ASIC1, LDB2, MPPED2, FABP7, PAX9, KLF2, MMP13, NTRK2, MEOX1, LGR5, CXCR4, CHRDL1, UNC5D

Column: 204_2015_1658_MOESM2_ESM.xlsx-Suppl_Table_2_-_Sheet_9-Unnamed_39
Caption: Supplementary material 2 (XLSX 6239 kb)
Genes (18): GPM6B, LGI1, TENM1, WFDC1, NDP, RIPOR2, NRTN, PTGS1, SYT4, MEOX1, HEY2, FGF14, COL8A2, FGF10, PER2, ITGA9, HOXA2, SIX2

Column: 204_2015_1658_MOESM2_ESM.xlsx-Suppl_Table_2_-_Sheet_9-Unnamed_40
Caption: Supplementary material 2 (XLSX 6239 kb)
Genes (16): TRIL, TENM1, EGR3, SFRP2, SCN7A, AGTR1, SOX1, NRXN3, HAS2, AQP1, PLP1, SSTR2, SCN4B, ECSCR, HOPX, NTRK2

Column: 204_2015_1658_MOESM2_ESM.xlsx-Suppl_Table_2_-_Sheet_9-Unnamed_41
Caption: Supplementary material 2 (XLSX 6239 kb)
Genes (17): MGP, MEOX1, ST8SIA4, NRXN3, LGI1, CXCR4, GRIK3, LDB2, SEMA3A, AMOT, BOC, SULF1, SFRP2, TMEM107, ASIC1, PTPRO, NLGN1

Column: 204_2015_1658_MOESM2_ESM.xlsx-Suppl_Table_2_-_Sheet_9-Unnamed_42
Caption: Supplementary material 2 (XLSX 6239 kb)
Genes (18): CHRDL1, HAS2, MMP13, TMEM107, NLGN1, MAP2K6, NRTN, CXCL14, AGTR1, ANGPTL1, GPM6B, SIX2, SEMA6D, BOC, FGF10, PAX9, CHRM3, HOXA2

Column: 204_2015_1658_MOESM2_ESM.xlsx-Suppl_Table_2_-_Sheet_9-Unnamed_43
Caption: Supplementary material 2 (XLSX 6239 kb)
Genes (18): RGCC, FNDC1, SEMA6D, MMP13, MAP2K6, HOPX, KCNS3, UNC5D, AMOT, ADRA2A, TENM1, LDB2, MPPED2, TLL2, SEMA3A, KCNJ3, AQP1, BOC

Column: 204_2015_1658_MOESM2_ESM.xlsx-Suppl_Table_2_-_Sheet_9-Unnamed_44
Caption: Supplementary material 2 (XLSX 6239 kb)
Genes (18): MEOX1, ITGA9, CXCR4, NLGN1, NDP, SEMA6D, PLP1, NRXN3, FGF10, CSPG5, KLF2, PTPRO, SCN4B, SULF1, TENM1, KCNS3, SIX2, CHRDL1

Column: 204_2015_1658_MOESM2_ESM.xlsx-Suppl_Table_2_-_Sheet_9-Unnamed_45
Caption: Supplementary material 2 (XLSX 6239 kb)
Genes (19): HEY2, NRXN3, KCNK2, KCNS3, GPM6B, ADGRG2, MAP2K6, HOXA3, SOSTDC1, EGR3, GAREM1, EYA4, ITGA9, NLGN1, CTDSP1, ECSCR, RERG, AQP1, RIPOR2

Column: 204_2015_1658_MOESM2_ESM.xlsx-Suppl_Table_2_-_Sheet_9-Unnamed_46
Caption: Supplementary material 2 (XLSX 6239 kb)
Genes (17): CHRM3, SGCD, SORCS1, ADGRG2, NTS, PCSK9, CHODL, PTPRO, TENM1, NDP, SOX1, KCNS3, NLGN1, AMOT, PLP1, RGCC, ST8SIA4

Column: 204_2015_1658_MOESM2_ESM.xlsx-Suppl_Table_2_-_Sheet_9-Unnamed_47
Caption: Supplementary material 2 (XLSX 6239 kb)
Genes (18): KLF2, NRXN3, NRTN, NDP, EGR3, CCN4, GAREM1, LGR5, EYA4, PDE7B, LSAMP, LGI1, E2F8, CHRDL1, ADGRG2, PAX9, GPM6B, MMP13

Column: 204_2015_1658_MOESM2_ESM.xlsx-Suppl_Table_2_-_Sheet_9-Unnamed_48
Caption: Supplementary material 2 (XLSX 6239 kb)
Genes (17): NLGN1, NTS, NTRK2, ECSCR, UNC5D, CNTN3, RIPOR2, KCNS3, NRTN, HOXA2, SULF1, NDP, HAS2, EGFL6, EGR3, SEMA3A, AMOT

Column: 204_2015_1658_MOESM2_ESM.xlsx-Suppl_Table_2_-_Sheet_9-Unnamed_49
Caption: Supplementary material 2 (XLSX 6239 kb)
Genes (18): CSPG5, SSTR2, EGR3, ADGRG2, NTS, COL8A2, SULF1, PLP1, FGF10, MMP13, CHRDL1, LDB2, HEY2, ADGRF5, S1PR5, LGI1, GRIK3, ST8SIA4

Column: 204_2015_1658_MOESM2_ESM.xlsx-Suppl_Table_2_-_Sheet_9-Unnamed_50
Caption: Supplementary material 2 (XLSX 6239 kb)
Genes (15): LGI1, KCNS3, E2F8, SFRP2, RIPOR2, NDP, HAS2, NXPH2, SOSTDC1, SIX2, NTS, CXCR4, PAX9, HOXA3, ST8SIA4

Column: 204_2015_1658_MOESM2_ESM.xlsx-Suppl_Table_2_-_Sheet_9-Unnamed_51
Caption: Supplementary material 2 (XLSX 6239 kb)
Genes (17): SPATA6, CTSC, NPTX2, ADGRG2, SOX1, FGF10, EGR3, BOC, NRTN, LGI1, GABRR1, CTDSP1, SGCD, UNC5D, EPYC, HAS2, PLP1

Column: 204_2015_1658_MOESM2_ESM.xlsx-Suppl_Table_2_-_Sheet_9-Unnamed_52
Caption: Supplementary material 2 (XLSX 6239 kb)
Genes (14): CXCL14, HOPX, HAS2, LDB2, FGF10, UNC5D, PCSK9, PPP1R9A, MGP, NDP, LGR5, AQP1, CHRM3, NTS

Column: 204_2015_1658_MOESM2_ESM.xlsx-Suppl_Table_2_-_Sheet_9-Unnamed_53
Caption: Supplementary material 2 (XLSX 6239 kb)
Genes (16): FGF10, LGI1, HOXA3, EGR3, NRTN, SULF1, GPR37, SIX2, EYA4, LDB2, PAX9, HOXA2, SEMA3A, RGCC, PTPRO, NTRK2

Column: 204_2015_1658_MOESM2_ESM.xlsx-Suppl_Table_2_-_Sheet_9-Unnamed_54
Caption: Supplementary material 2 (XLSX 6239 kb)
Genes (14): TLE2, GPM6B, DCN, NTS, SOX1, KLF2, SIX2, SSTR2, HAS2, SOSTDC1, SFRP2, HOPX, FGF10, GABRR1

Column: 204_2015_1658_MOESM2_ESM.xlsx-Suppl_Table_2_-_Sheet_9-Unnamed_55
Caption: Supplementary material 2 (XLSX 6239 kb)
Genes (15): CHRM3, TMEM107, LDB2, SGCD, SULF1, SEMA3A, BOC, AMOT, DIRAS3, GABRR1, HOXA3, AQP1, NINJ2, LGI1, CXCR4

Column: 204_2015_1658_MOESM2_ESM.xlsx-Suppl_Table_2_-_Sheet_9-Unnamed_56
Caption: Supplementary material 2 (XLSX 6239 kb)
Genes (15): RIMS1, LGR5, SIX2, AQP1, CHRDL1, SEMA3A, HAS2, HEY2, BOC, SOX1, CSPG5, PTPRO, CTDSP1, SEMA6D, SOSTDC1

Column: 204_2015_1658_MOESM2_ESM.xlsx-Suppl_Table_2_-_Sheet_9-Unnamed_57
Caption: Supplementary material 2 (XLSX 6239 kb)
Genes (16): TLE2, MCM7, HOXA2, CXCR4, SGCD, GPM6B, ITGA9, PTPRO, GABRR1, SEMA6D, CSPG5, LDB2, CHODL, CXCL14, RIPOR2, MGP

Column: 204_2015_1658_MOESM2_ESM.xlsx-Suppl_Table_2_-_Sheet_9-Unnamed_58
Caption: Supplementary material 2 (XLSX 6239 kb)
Genes (14): SSTR2, MCM7, SIX2, AMOT, LGR5, RGCC, E2F8, EYA4, ITGA9, GPM6B, TMEM119, ADRA2A, AQP1, CDH8

Column: 204_2015_1658_MOESM2_ESM.xlsx-Suppl_Table_2_-_Sheet_9-Unnamed_59
Caption: Supplementary material 2 (XLSX 6239 kb)
Genes (14): CHRDL1, PCSK9, KLF2, TLL2, GABRR1, GPM6B, CXCR4, CXCL14, HOXA2, TMEM119, PLP1, NTRK2, PTPRO, DCN

Column: 204_2015_1658_MOESM2_ESM.xlsx-Suppl_Table_2_-_Sheet_9-Unnamed_60
Caption: Supplementary material 2 (XLSX 6239 kb)
Genes (14): AQP1, CTDSP1, HEY2, AMOT, SSTR2, ECSCR, KCNK2, CXCR4, RIPOR2, NINJ2, H2BC9, SEMA3A, PCSK9, COL8A2

Column: 204_2015_1658_MOESM2_ESM.xlsx-Suppl_Table_2_-_Sheet_9-Unnamed_61
Caption: Supplementary material 2 (XLSX 6239 kb)
Genes (14): SFRP2, MCM7, TLL2, AMOT, S1PR5, CXCL14, TMPO, CTDSP1, ECSCR, KCNN2, HEY2, PTPRO, TLE2, ADRA2A

Column: 204_2015_1658_MOESM2_ESM.xlsx-Suppl_Table_2_-_Sheet_9-Unnamed_62
Caption: Supplementary material 2 (XLSX 6239 kb)
Genes (14): NRTN, CXCL14, TMEM107, FGF14, RGCC, GPM6B, CHRDL1, ST8SIA4, S1PR5, TMPO, CHODL, PLP1, CXCR4, H2BC9

Column: 204_2015_1658_MOESM2_ESM.xlsx-Suppl_Table_2_-_Sheet_9-Unnamed_63
Caption: Supplementary material 2 (XLSX 6239 kb)
Genes (14): BOC, MCM7, UNC5D, KLF2, E2F8, ST8SIA4, RRM2, CHRDL1, CTDSP1, HOPX, SPON1, NTRK2, KCNK2, RGCC

Column: 204_2015_1658_MOESM2_ESM.xlsx-Suppl_Table_2_-_Sheet_9-Unnamed_64
Caption: Supplementary material 2 (XLSX 6239 kb)
Genes (13): PPP1R9A, CXCL14, UNC5D, RRM2, SULF1, GPM6B, KLF2, AMOT, SEMA6D, SFRP2, NINJ2, FGF10, ADRA2A

Column: 204_2015_1658_MOESM2_ESM.xlsx-Suppl_Table_2_-_Sheet_9-Unnamed_65
Caption: Supplementary material 2 (XLSX 6239 kb)
Genes (14): HEY2, ADRA2A, RGCC, SYT4, SOSTDC1, ITGA9, PLP1, SOX1, NRTN, FGF14, SPON1, EGFL6, FGF10, CHRDL1

Column: 204_2015_1658_MOESM2_ESM.xlsx-Suppl_Table_2_-_Sheet_9-Unnamed_66
Caption: Supplementary material 2 (XLSX 6239 kb)
Genes (14): AMOT, RRM2, NPTX2, ANGPTL1, CHODL, NTRK2, PLP1, PCSK9, KLF2, HOPX, NINJ2, KCNK2, SOX1, MGP

Column: 204_2015_1658_MOESM2_ESM.xlsx-Suppl_Table_2_-_Sheet_9-Unnamed_67
Caption: Supplementary material 2 (XLSX 6239 kb)
Genes (13): COL8A2, PRELP, MGP, CHRDL1, EGFL6, RIPOR2, SEMA3A, BOC, HEY2, KCNK2, E2F8, SULF1, SGCD

Column: 204_2015_1658_MOESM2_ESM.xlsx-Suppl_Table_2_-_Sheet_9-Unnamed_68
Caption: Supplementary material 2 (XLSX 6239 kb)
Genes (13): CORO2A, NINJ2, CSPG5, NRTN, CHODL, SOSTDC1, SFRP2, PPP1R9A, ALDH7A1, ADRA2A, RRM2, SEMA3A, ECSCR

Column: 204_2015_1658_MOESM2_ESM.xlsx-Suppl_Table_2_-_Sheet_9-Unnamed_69
Caption: Supplementary material 2 (XLSX 6239 kb)
Genes (13): HEY2, SPC25, LGR5, ITGA9, NRTN, FGF14, RIPOR2, NPTX2, CSPG5, HOPX, S1PR5, TMEM107, E2F8

Column: 204_2015_1658_MOESM2_ESM.xlsx-Suppl_Table_2_-_Sheet_9-Unnamed_70
Caption: Supplementary material 2 (XLSX 6239 kb)
Genes (12): CHODL, SULF1, HOPX, NTRK2, ADRA2A, HOXA2, H2BC5, BOC, SGCD, SPATA6, RERG, ST8SIA4

Column: 204_2015_1658_MOESM2_ESM.xlsx-Suppl_Table_2_-_Sheet_9-Unnamed_71
Caption: Supplementary material 2 (XLSX 6239 kb)
Genes (12): ALDH7A1, SEMA6D, PAX9, PLP1, SSTR2, ADGRF5, COL8A2, E2F8, SPC25, PCSK9, PPP1R9A, SULF1

Column: 204_2015_1658_MOESM2_ESM.xlsx-Suppl_Table_2_-_Sheet_9-Unnamed_72
Caption: Supplementary material 2 (XLSX 6239 kb)
Genes (12): KCNK2, ADGRF5, SFRP2, GAREM1, ITGA9, H2BC5, FGF14, TLL2, SPATA6, CTSC, LGR5, SOSTDC1

Column: 204_2015_1658_MOESM2_ESM.xlsx-Suppl_Table_2_-_Sheet_9-Unnamed_73
Caption: Supplementary material 2 (XLSX 6239 kb)
Genes (11): PLP1, TMEM107, UNC5D, PCSK9, LGR5, RIMS1, SORCS1, SOSTDC1, PPP1R9A, NTRK2, HOXA2

Column: 204_2015_1658_MOESM2_ESM.xlsx-Suppl_Table_2_-_Sheet_9-Unnamed_74
Caption: Supplementary material 2 (XLSX 6239 kb)
Genes (12): CXCR4, MYBL1, COL8A2, LSAMP, NRTN, FGF14, KCNK2, BOC, SSTR2, FGF10, RAB27B, LGR5

Column: 204_2015_1658_MOESM2_ESM.xlsx-Suppl_Table_2_-_Sheet_9-Unnamed_75
Caption: Supplementary material 2 (XLSX 6239 kb)
Genes (11): HOXA2, SFRP2, HOPX, TLL2, PRELP, CCN4, HOXA3, NTRK2, MYBL1, CDH8, SEMA6D

Column: 204_2015_1658_MOESM2_ESM.xlsx-Suppl_Table_2_-_Sheet_9-Unnamed_76
Caption: Supplementary material 2 (XLSX 6239 kb)
Genes (12): RSU1, GPR37, HOXA2, NRTN, SULF1, SOX1, ECSCR, TMEM107, RIMS1, COL8A2, ITGA9, CTDSP1

Column: 204_2015_1658_MOESM2_ESM.xlsx-Suppl_Table_2_-_Sheet_9-Unnamed_77
Caption: Supplementary material 2 (XLSX 6239 kb)
Genes (12): CXCL14, ADGRF5, CNTN3, GPR37, SFRP2, HOPX, MGP, CXCR4, BOC, SSTR2, GRIK3, PCSK9

Column: 204_2015_1658_MOESM2_ESM.xlsx-Suppl_Table_2_-_Sheet_9-Unnamed_78
Caption: Supplementary material 2 (XLSX 6239 kb)
Genes (12): TMEM107, CDH8, RGCC, NXPH2, SEMA6D, SOSTDC1, S1PR5, RIMBP2, SULF1, LSAMP, EYA4, SSTR2

Column: 204_2015_1658_MOESM2_ESM.xlsx-Suppl_Table_2_-_Sheet_9-Unnamed_79
Caption: Supplementary material 2 (XLSX 6239 kb)
Genes (12): BOC, PRELP, DCN, NPTX2, ADGRF5, UNC5D, ST8SIA4, KLF2, RIMBP2, DIRAS3, ITGA9, CTDSP1

Column: 204_2015_1658_MOESM2_ESM.xlsx-Suppl_Table_2_-_Sheet_9-Unnamed_80
Caption: Supplementary material 2 (XLSX 6239 kb)
Genes (12): EGFL6, DIRAS3, PAX9, ECSCR, FGF10, PCSK9, SEMA6D, CXCL14, SOSTDC1, SGCD, RIMS1, SEMA3A

Column: 204_2015_1658_MOESM2_ESM.xlsx-Suppl_Table_2_-_Sheet_9-Unnamed_81
Caption: Supplementary material 2 (XLSX 6239 kb)
Genes (12): MCM5, RGCC, DEPDC1, CNTN3, LSAMP, UNC5D, CSPG5, RIMS1, ITGA9, NPTX2, NINJ2, LGR5

Column: 204_2015_1658_MOESM2_ESM.xlsx-Suppl_Table_2_-_Sheet_9-Unnamed_82
Caption: Supplementary material 2 (XLSX 6239 kb)
Genes (12): TLE2, FGF10, TMEM119, SGCD, HEY2, HOXA2, S1PR5, CXCR4, KLF2, PRELP, MCM5, KCNJ3

Column: 204_2015_1658_MOESM2_ESM.xlsx-Suppl_Table_2_-_Sheet_9-Unnamed_83
Caption: Supplementary material 2 (XLSX 6239 kb)
Genes (11): CXCR4, CHODL, PCSK9, CTDSP1, SCN4B, ALDH7A1, HOXA3, ECSCR, ST8SIA4, EGFL6, GPR37

Column: 204_2015_1658_MOESM2_ESM.xlsx-Suppl_Table_2_-_Sheet_9-Unnamed_84
Caption: Supplementary material 2 (XLSX 6239 kb)
Genes (11): CNTN3, SSTR2, SOX1, NINJ2, LSAMP, E2F8, LGR5, CHRM3, PAX9, CTDSP1, CXCL14

Column: 204_2015_1658_MOESM2_ESM.xlsx-Suppl_Table_2_-_Sheet_9-Unnamed_85
Caption: Supplementary material 2 (XLSX 6239 kb)
Genes (11): KCNN2, HOXA2, PDE7B, S1PR5, RGCC, PRELP, HEY2, TLL2, UNC5D, CXCL14, MGP

Column: 204_2015_1658_MOESM2_ESM.xlsx-Suppl_Table_2_-_Sheet_9-Unnamed_86
Caption: Supplementary material 2 (XLSX 6239 kb)
Genes (11): RGCC, FGF10, OGN, ST8SIA4, CHODL, SEMA3A, ECSCR, H2AC6, EYA4, SPATA6, GPR37

Column: 204_2015_1658_MOESM2_ESM.xlsx-Suppl_Table_2_-_Sheet_9-Unnamed_87
Caption: Supplementary material 2 (XLSX 6239 kb)
Genes (12): E2F8, HOXA3, KLF2, PCOLCE2, CHRM3, CNTN3, PAX9, CSPG5, CORIN, SSTR2, OGN, DIRAS3

Column: 204_2015_1658_MOESM2_ESM.xlsx-Suppl_Table_2_-_Sheet_9-Unnamed_88
Caption: Supplementary material 2 (XLSX 6239 kb)
Genes (12): KCNN2, UNC5D, PCOLCE2, RIMS1, SOX1, PPP1R9A, EGFL6, S1PR5, KLF2, TLE2, DCN, TLL2

Column: 204_2015_1658_MOESM2_ESM.xlsx-Suppl_Table_2_-_Sheet_9-Unnamed_89
Caption: Supplementary material 2 (XLSX 6239 kb)
Genes (11): MCM5, KLF2, ST8SIA4, MGP, FGF14, EGFL6, SEMA3A, WFDC1, FGF10, SPATA6, H2AC6

Column: 204_2015_1658_MOESM2_ESM.xlsx-Suppl_Table_2_-_Sheet_9-Unnamed_90
Caption: Supplementary material 2 (XLSX 6239 kb)
Genes (11): CSPG5, EYA4, PAX9, EGFL6, WFDC1, DIRAS3, HEY2, NTRK2, CORIN, CXCR4, HOXA3

Column: 204_2015_1658_MOESM2_ESM.xlsx-Suppl_Table_2_-_Sheet_9-Unnamed_91
Caption: Supplementary material 2 (XLSX 6239 kb)
Genes (11): HEY2, SOX1, WFDC1, COL8A2, CTSC, CHRM3, PPP1R9A, RIMS1, TLE2, E2F8, CDH8

Column: 204_2015_1658_MOESM2_ESM.xlsx-Suppl_Table_2_-_Sheet_9-Unnamed_92
Caption: Supplementary material 2 (XLSX 6239 kb)
Genes (10): DCN, CTDSP1, MCM5, KCNN2, E2F8, MGP, UNC5D, SFRP2, FGF14, HEY2

Column: 204_2015_1658_MOESM2_ESM.xlsx-Suppl_Table_2_-_Sheet_9-Unnamed_93
Caption: Supplementary material 2 (XLSX 6239 kb)
Genes (10): KCNN2, CXCL14, CXCR4, SYT4, E2F8, FGF10, NTRK2, EYA4, FGF14, SEMA3A

Column: 204_2015_1658_MOESM2_ESM.xlsx-Suppl_Table_2_-_Sheet_9-Unnamed_94
Caption: Supplementary material 2 (XLSX 6239 kb)
Genes (10): COL8A2, CORIN, RGCC, NTRK2, CSPG5, CHRM3, HOXA3, TMEM107, KCNN2, CDH8

Column: 204_2015_1658_MOESM2_ESM.xlsx-Suppl_Table_2_-_Sheet_9-Unnamed_95
Caption: Supplementary material 2 (XLSX 6239 kb)
Genes (9): FGF14, CORIN, SFRP2, CTDSP1, DCN, TLE2, SOX1, BOC, KLF2

Column: 204_2015_1658_MOESM2_ESM.xlsx-Suppl_Table_2_-_Sheet_9-Unnamed_96
Caption: Supplementary material 2 (XLSX 6239 kb)
Genes (9): EGFL6, SEMA3A, FGF14, MGP, CXCL14, NTRK2, TCF19, SEMA6D, SYT4

Column: 204_2015_1658_MOESM2_ESM.xlsx-Suppl_Table_2_-_Sheet_9-Unnamed_97
Caption: Supplementary material 2 (XLSX 6239 kb)
Genes (9): RGCC, NTRK2, CSPG5, TMEM107, WFDC1, SFRP2, EYA4, ANGPTL1, ITGA9

Column: 204_2015_1658_MOESM2_ESM.xlsx-Suppl_Table_2_-_Sheet_9-Unnamed_98
Caption: Supplementary material 2 (XLSX 6239 kb)
Genes (8): CHRM3, TCF19, TMEM119, SFRP2, BOC, OGN, TLE2, NINJ2

Column: 204_2015_1658_MOESM2_ESM.xlsx-Suppl_Table_2_-_Sheet_9-Unnamed_99
Caption: Supplementary material 2 (XLSX 6239 kb)
Genes (8): PCSK9, SEMA6D, TCF19, ANGPTL1, HEY2, FNDC1, KLF2, DCN

Column: 204_2015_1658_MOESM2_ESM.xlsx-Suppl_Table_2_-_Sheet_9-Unnamed_100
Caption: Supplementary material 2 (XLSX 6239 kb)
Genes (8): LSAMP, SYT4, ITGA9, CORO2A, E2F8, EGFL6, SEMA3A, BOC

Column: 204_2015_1658_MOESM2_ESM.xlsx-Suppl_Table_2_-_Sheet_9-Unnamed_101
Caption: Supplementary material 2 (XLSX 6239 kb)
Genes (8): PRELP, MRAP2, KCNN2, ANGPTL1, FNDC1, CSPG5, TMEM119, WFDC1

Column: 204_2015_1658_MOESM2_ESM.xlsx-Suppl_Table_2_-_Sheet_9-Unnamed_102
Caption: Supplementary material 2 (XLSX 6239 kb)
Genes (8): BOC, ITGA9, ECSCR, PCSK9, TLE2, CORO2A, NINJ2, SPATA6

Column: 204_2015_1658_MOESM2_ESM.xlsx-Suppl_Table_2_-_Sheet_9-Unnamed_103
Caption: Supplementary material 2 (XLSX 6239 kb)
Genes (7): HEY2, RERG, PPP1R9A, LSAMP, SCN7A, MRAP2, FNDC1

Column: 204_2015_1658_MOESM2_ESM.xlsx-Suppl_Table_2_-_Sheet_9-Unnamed_104
Caption: Supplementary material 2 (XLSX 6239 kb)
Genes (7): FGF14, PCSK9, CNTN3, CORO2A, PRELP, CHODL, ITGA9

Column: 204_2015_1658_MOESM2_ESM.xlsx-Suppl_Table_2_-_Sheet_9-Unnamed_105
Caption: Supplementary material 2 (XLSX 6239 kb)
Genes (7): E2F8, MRAP2, S1PR5, VIT, NTRK2, RERG, ECSCR

Column: 204_2015_1658_MOESM2_ESM.xlsx-Suppl_Table_2_-_Sheet_9-Unnamed_106
Caption: Supplementary material 2 (XLSX 6239 kb)
Genes (7): SCN7A, COL8A2, GRIK3, PCSK9, ITGA9, KCNN2, GAREM1

Column: 204_2015_1658_MOESM2_ESM.xlsx-Suppl_Table_2_-_Sheet_9-Unnamed_107
Caption: Supplementary material 2 (XLSX 6239 kb)
Genes (7): ST8SIA4, SORCS1, RERG, VIT, SFRP2, CNTN3, SPATA6

Column: 204_2015_1658_MOESM2_ESM.xlsx-Suppl_Table_2_-_Sheet_9-Unnamed_108
Caption: Supplementary material 2 (XLSX 6239 kb)
Genes (7): RAB27B, PCSK9, CORIN, GAREM1, SYT4, PAX9, S1PR5

Column: 204_2015_1658_MOESM2_ESM.xlsx-Suppl_Table_2_-_Sheet_9-Unnamed_109
Caption: Supplementary material 2 (XLSX 6239 kb)
Genes (7): CCN4, UNC5D, VIT, MND1, PPP1R9A, GRIK3, SORCS1

Column: 204_2015_1658_MOESM2_ESM.xlsx-Suppl_Table_2_-_Sheet_9-Unnamed_110
Caption: Supplementary material 2 (XLSX 6239 kb)
Genes (7): GAREM1, ST8SIA4, FGF10, BNC2, RAB27B, FGF14, ANGPTL1

Column: 204_2015_1658_MOESM2_ESM.xlsx-Suppl_Table_2_-_Sheet_9-Unnamed_111
Caption: Supplementary material 2 (XLSX 6239 kb)
Genes (7): NFIA, SORCS1, TMEM107, KCNJ3, PAX9, CCN4, NTRK2

Column: 204_2015_1658_MOESM2_ESM.xlsx-Suppl_Table_2_-_Sheet_9-Unnamed_112
Caption: Supplementary material 2 (XLSX 6239 kb)
Genes (7): BNC2, RAB27B, HOXA3, S1PR5, UNC5D, TMEM18, COL8A2

Column: 204_2015_1658_MOESM2_ESM.xlsx-Suppl_Table_2_-_Sheet_9-Unnamed_113
Caption: Supplementary material 2 (XLSX 6239 kb)
Genes (7): SFRP2, NFIA, RSU1, SCN4B, CCN4, BOC, FGF10

Column: 204_2015_1658_MOESM2_ESM.xlsx-Suppl_Table_2_-_Sheet_9-Unnamed_114
Caption: Supplementary material 2 (XLSX 6239 kb)
Genes (7): S1PR5, GRIK3, TCF19, BNC2, KCNJ3, SEMA6D, SOX1

Column: 204_2015_1658_MOESM2_ESM.xlsx-Suppl_Table_2_-_Sheet_9-Unnamed_115
Caption: Supplementary material 2 (XLSX 6239 kb)
Genes (7): MGP, NFIA, RSU1, SYT4, FNDC1, HOXA3, NXPH2

Column: 204_2015_1658_MOESM2_ESM.xlsx-Suppl_Table_2_-_Sheet_9-Unnamed_116
Caption: Supplementary material 2 (XLSX 6239 kb)
Genes (7): EYA4, PAX9, MND1, CORO2A, S1PR5, VMO1, GRIK3

Column: 204_2015_1658_MOESM2_ESM.xlsx-Suppl_Table_2_-_Sheet_9-Unnamed_117
Caption: Supplementary material 2 (XLSX 6239 kb)
Genes (7): MRAP2, UNC5D, ANGPTL1, RSU1, CHRM3, NXPH2, SCN4B

Column: 204_2015_1658_MOESM2_ESM.xlsx-Suppl_Table_2_-_Sheet_9-Unnamed_118
Caption: Supplementary material 2 (XLSX 6239 kb)
Genes (7): FGF10, GRIK3, SOX1, PAX9, TMEM107, ITGA9, DCN

Column: 204_2015_1658_MOESM2_ESM.xlsx-Suppl_Table_2_-_Sheet_9-Unnamed_119
Caption: Supplementary material 2 (XLSX 6239 kb)
Genes (7): PDE7B, TMEM119, TMEM18, DEPDC1, UNC5D, MGP, NXPH2

Column: 204_2015_1658_MOESM2_ESM.xlsx-Suppl_Table_2_-_Sheet_9-Unnamed_120
Caption: Supplementary material 2 (XLSX 6239 kb)
Genes (7): FGF10, EYA4, HOXA3, BOC, PAX9, SEMA3A, RERG

Column: 204_2015_1658_MOESM2_ESM.xlsx-Suppl_Table_2_-_Sheet_9-Unnamed_121
Caption: Supplementary material 2 (XLSX 6239 kb)
Genes (7): CSPG5, SEMA6D, SCN4B, DEPDC1, CHRM3, UNC5D, PCSK9

Column: 204_2015_1658_MOESM2_ESM.xlsx-Suppl_Table_2_-_Sheet_9-Unnamed_122
Caption: Supplementary material 2 (XLSX 6239 kb)
Genes (7): VIT, TLE2, DCN, HOXA3, FNDC1, SOX1, FGF10

Column: 204_2015_1658_MOESM2_ESM.xlsx-Suppl_Table_2_-_Sheet_9-Unnamed_123
Caption: Supplementary material 2 (XLSX 6239 kb)
Genes (6): PDE7B, SSBP2, DEPDC1, CORO2A, GAREM1, SCN4B

Column: 204_2015_1658_MOESM2_ESM.xlsx-Suppl_Table_2_-_Sheet_9-Unnamed_124
Caption: Supplementary material 2 (XLSX 6239 kb)
Genes (6): SOX1, MRAP2, SEMA3A, HOXA3, SORCS1, EYA4

Column: 204_2015_1658_MOESM2_ESM.xlsx-Suppl_Table_2_-_Sheet_9-Unnamed_125
Caption: Supplementary material 2 (XLSX 6239 kb)
Genes (6): CSPG5, LSAMP, MGP, SCN4B, ITGA9, CHRM3

Column: 204_2015_1658_MOESM2_ESM.xlsx-Suppl_Table_2_-_Sheet_9-Unnamed_126
Caption: Supplementary material 2 (XLSX 6239 kb)
Genes (6): TLE2, SOX1, TMEM119, SSBP2, PRELP, TCF24

Column: 204_2015_1658_MOESM2_ESM.xlsx-Suppl_Table_2_-_Sheet_9-Unnamed_127
Caption: Supplementary material 2 (XLSX 6239 kb)
Genes (5): ECSCR, MGP, EYA4, RERG, PDE7B

Column: 204_2015_1658_MOESM2_ESM.xlsx-Suppl_Table_2_-_Sheet_9-Unnamed_128
Caption: Supplementary material 2 (XLSX 6239 kb)
Genes (5): CHRM3, SSBP2, CLSPN, PCSK9, RAB27B

Column: 204_2015_1658_MOESM2_ESM.xlsx-Suppl_Table_2_-_Sheet_9-Unnamed_129
Caption: Supplementary material 2 (XLSX 6239 kb)
Genes (5): TCF24, VIT, EYA4, CCN4, SEMA3A

Column: 204_2015_1658_MOESM2_ESM.xlsx-Suppl_Table_2_-_Sheet_9-Unnamed_130
Caption: Supplementary material 2 (XLSX 6239 kb)
Genes (5): CSPG5, RIMS2, PDE7B, CHRM3, GAREM1

Column: 204_2015_1658_MOESM2_ESM.xlsx-Suppl_Table_2_-_Sheet_9-Unnamed_131
Caption: Supplementary material 2 (XLSX 6239 kb)
Genes (5): CNTN3, SORCS1, TLE2, TCF24, CLSPN

Column: 204_2015_1658_MOESM5_ESM.xlsx-Suppl_Table_5_-_Sheet_2-Unnamed_1
Caption: Supplementary material 5 (XLSX 955 kb)
Genes (35): KITLG, EDN1, HMOX1, SERPINE1, ANKRD1, MT1E, TGFB2, TPR, INHBA, MET, ACTA2, SCN2A, MYOCD, VEGFA, RAPGEF2, THBS1, JAG1, SLC38A1, SLC8A1, CLDN1, COL5A3, FTH1, COL15A1, FLT1, IL7R, PAPPA, ACTG2, TNFRSF10B, CDKN1A, PTGS2, CALD1, PDE1A, CYP1A1, PTPRM, GBP1

Column: 204_2015_1658_MOESM6_ESM.xlsx-Suppl_Table_6_-_Sheet_2-Supplementary_Table_S6
Caption: Supplementary material 6 (XLSX 969 kb)
Genes (36): EDN1, TPR, MYOCD, INHBA, KITLG, SLC8A1, PDE1A, MET, PTGS2, SCN2A, COL15A1, CDKN1A, COL5A3, CALD1, GBP1, JAG1, TNFRSF10B, CLDN1, SLC38A1, RAB3B, HMOX1, ACTG2, CYP1A1, VEGFA, PTPRM, SERPINE1, MT1E, ACTA2, ANKRD1, FLT1, TGFB2, PAPPA, FTH1, RAPGEF2, IL7R, THBS1
